Paper: PMC10664289
Gene lists read by software from the paper's tables and supplementary files (Rummagene). Names were converted to human gene symbols, whatever the organism studied; row order is not kept.

Column: 12935_2023_Article_3128.nxml--miRNA_target_gene_sponge
Caption: such as cell proliferation, metastasis, epithelial-mesenchymal transition (EMT), apoptosis, and metabolism (Fig. 4). Table **1**  Interesting reports of circRNAs in RCCETS1CTCFEIF4EBP1CDKN3/E2F1CBX4LMX1AFOXK2SDC3cMETLATS2TXNIPHMGXB3CDH2E-cadherinHMGA1U2AF2NPTX2SLC1A5
Genes (15): U2AF2, LATS2, SDC3, CDH2, EIF4EBP1, FOXK2, SLC1A5, HMGXB3, CBX4, CTCF, LMX1A, NPTX2, TXNIP, ETS1, HMGA1
